Gene lists read by software from the paper's tables and supplementary files (Rummagene). Names were converted to human gene symbols, whatever the organism studied; row order is not kept.

Genes (12): ADCY8 AK5 APH1A ASB1 ERC2 FAT1 FBXL13 HTR6 PER2 RGS16 RNF10 TNRC6B
Column: ncomms10889.nxml--Nearest_Gene
Caption: stronger effects. In total, 12 genome-wide significant loci were identified (Figs 1 and 2; **Table 1**)  Genome-wide significant loci associated with chronotype in subjects of European ancestry in the UK BiobankLINC01128HTR6AK5APH1ARGS16ASB1ERC2FAT1FBXL13ADCY8RNF10TNRC6BPER2

Paper: PMC4786869
